Gene lists read by software from the paper's tables and supplementary files (Rummagene). Names were converted to human gene symbols, whatever the organism studied; row order is not kept.

Genes (53): ABL1, AKT1, AKT2, ATM, ATR, AURKA, AURKB, BUB1, CDK1, CDK2, CDK4, CDK5, CDK6, CDK7, CDK9, CHEK1, CHEK2, CHUK, CLK2, DYRK2, EGFR, FGFR1, FYN, GSK3A, GSK3B, HIPK2, IKBKB, IKBKE, INSR, JAK2, LCK, LRRK2, LYN, MAPK1, MTOR, PAK1, PAK2, PAK4, PDPK1, PIM1, PIM2, PLK1, PRKDC, ROCK1, SGK1, SRC, SRPK2, STK11, TBK1, TRPM7, TTK, ULK1, WEE1
Column: btad046_supplementary_data.docx-3-Gene
Caption: make the model more robust to potential variations in the user-defined kinase domain sequences (**Supplementary Fig. S3**)  Click here for additional data file

Paper: PMC9900213
